Paper: PMC9746808
Gene lists read by software from the paper's tables and supplementary files (Rummagene). Names were converted to human gene symbols, whatever the organism studied; row order is not kept.

Column: jciinsight-7-159436-s178.pdf-16-Unnamed_0
Caption: Supplemental data
Genes (23): ADAM10 ADAM17 CCR5 CCR6 CCR7 CD19 CD24 CD27 CD33 CD38 CD4 CD5 CD8A CXCR5 FOXP3 ICOS IL17A IL4 IL6R IL7R KLRB1 NCAM1 TNFRSF4
